Paper: PMC4235308
Source: Rummagene, which extracts columns of genes from supplementary tables. Genes are given as human symbols even where the study used another organism, and not in the table's order.

Column: srep07097-s4.xls-filtered-gene
Caption: Supplementary InformationSupplementary Table S3
Genes (358): ABCA6, ACKR1, ACOT9, ACVR2B, ADAMTS4, ADGRE1, ADHFE1, ADM, AEBP1, AGPAT4, ALDH1L2, ALOX5AP, ANGPTL4, ANKRD46, ANXA6, APPL2, AQP1, ARHGAP1, ARHGAP18, ARL14EP, ARL6IP5, ARPC1B, ARSI, ASPA, ATE1, ATP6V0E1, B3GNT9, BEND6, BMF, BTK, C16orf89, C1QA, C1QC, C1QTNF1, C1QTNF3, C1QTNF7, C2CD5, CADM3, CALD1, CASC3, CAVIN1, CBFA2T2, CCDC121, CCIN, CCL14, CCNI, CCPG1, CD248, CD33, CD59, CD63, CDH11, CDK19, CDK4, CDKN2AIP, CEP57, CGNL1, CHD8, CHST15, CKAP4, CLEC2B, CNOT1, COL12A1, COL14A1, COL1A2, COL5A1, COL5A3, COL6A2, COPZ2, CPEB3, CPXM1, CREBL2, CRTAP, CRY2, CTDSPL2, CTSA, CTSF, CTSO, CYB5R1, CYSLTR1, DAB2, DAZAP2, DCAF7, DCXR, DHX15, DIXDC1, DLG2, DPEP2, DPY19L1, DPYD, DSTN, EAPP, ECSCR, EDNRA, EDNRB, EFCAB14, EFEMP1, EFEMP2, EHD2, EIF3L, EIF4A1, EIF4B, ELF2, ELK3, EMILIN1, ENG, ENTPD1, ENTPD7, ERAL1, ESCO2, ETV1, F8, FAM219B, FAXDC2, FBXO21, FEZ2, FGF14, FHL3, FLNC, FMOD, FREM1, GAS6, GCOM1, GFOD2, GIMAP2, GJA1, GOLM2, GPBAR1, GPIHBP1, GPX8, GRAP, GREM1, GTF2IRD2, GYPC, H2AZ1, HEG1, HERC6, HLA-DPA1, HLA-DPB1, HLA-DQB2, HLA-DRA, HLA-DRB1, HLA-DRB5, HLF, HNMT, HNRNPA1, HNRNPA1L2, HRH1, HSD11B1, HSPB7, HTRA3, ICE2, IFT140, IGSF6, IKBIP, IL3RA, INMT, INPP5A, ITFG2, ITM2B, KCND3, KCTD21, KDM3B, KIF18B, KLF15, KPNA5, LATS1, LATS2, LGALS1, LILRB2, LMF1, LMNB1, LMOD1, LYL1, LYRM9, LYVE1, MAGED4, MAGI1, MAGI2, MAMDC2, MARCHF2, MARVELD1, MBTD1, MCF2L, MCM10, MCM4, MED12, MEIS3, MEOX2, MITF, MMP16, MMP28, MSL2, MSN, MSR1, MTA1, MTNAP1, MTURN, MXRA8, MYLIP, NAALADL1, NACC1, NATD1, NAV1, NCOA1, NCOR2, NEK4, NEU3, NFRKB, NGRN, NLRC4, NOP53, NPC2, NUMA1, OLFML2B, OPTN, P2RX1, P3H3, P4HA3, PBXIP1, PCDHGC3, PDE2A, PDGFD, PDK1, PDLIM5, PDLIM7, PDPN, PGAM1, PGF, PGM5, PHF2, PHF3, PIK3R6, PIMREG, PLA2G4C, PLAC9, PLN, PLSCR4, PMEPA1, PMP22, PODNL1, POLDIP3, POU2F2, PPM1M, PRICKLE1, PRICKLE2, PRKAR1A, PSIP1, PTAR1, PTK7, RAB3IL1, RABGAP1, RALGAPA1, RARRES2, RBM27, RBMX, RECK, RNASE4, RNF11, RNF169, RPAIN, RPL5, RPRD2, RSF1, RSL24D1, S100A11, S1PR3, SEC16B, SEC62, SECISBP2L, SELP, SEPHS1, SERINC1, SERPING1, SERPINH1, SF3A1, SFRP2, SH3BGRL2, SHPRH, SIGLEC7, SIRT1, SKIC3, SLC22A17, SLC29A4, SLC35A5, SLC41A3, SLCO4A1, SMARCAD1, SMCHD1, SNAI1, SNAI2, SNRNP200, SNRPN, SNX11, SPAG5, SPARCL1, ST6GALNAC6, STX7, SULF2, SYNGR1, SYNRG, TACC1, TCEAL7, TGFB3, TGFBI, TGFBR2, TGOLN2, THAP9, THBS2, TIMP1, TIMP3, TLN1, TMEM200B, TMEM204, TMEM273, TNKS, TNXB, TOR1AIP1, TPP1, TRIM22, TRMT5, TTC39C, TXNDC16, UBE3A, VCAM1, VCL, VPS13B, VSIG4, WAC, XPC, ZBTB26, ZBTB4, ZBTB44, ZBTB5, ZEB1, ZFP14, ZFP62, ZNF232, ZNF253, ZNF33A, ZNF397, ZNF493, ZNF507, ZNF510, ZNF517, ZNF540, ZNF554, ZNF566, ZNF606, ZNF619, ZNF620, ZNF644, ZNF669, ZNF740, ZNF766, ZNF791, ZNF84, ZZZ3

Column: srep07097-s4.xls-gene-gene; srep07097-s4.xls-miR-gene
Caption: Supplementary InformationSupplementary Table S3
Genes (993): AASDH, ABCA1, ABCA6, ABCD2, ABI3, ABL2, ABLIM3, ACKR1, ACOT9, ACTA2, ACTB, ACVR2B, ADAM33, ADAMTS2, ADAMTS4, ADARB1, ADCY5, ADD1, ADGRA2, ADGRE1, ADHFE1, ADM, ADPRH, AEBP1, AGPAT4, AIF1, AKAP12, ALDH1L2, ALDH9A1, ALG12, ALOX5, ALOX5AP, ALPK2, ANGPTL2, ANGPTL4, ANKRD46, ANTXR1, ANTXR2, ANXA6, AOX1, APCDD1L, APH1B, APOD, APPL2, AQP1, ARHGAP1, ARHGAP11A, ARHGAP18, ARHGAP29, ARHGAP6, ARHGEF15, ARID1A, ARID1B, ARID2, ARL14EP, ARL6IP5, ARPC1B, ARPC2, ARSI, ASPA, ASPN, ATE1, ATP1B2, ATP5F1C, ATP6V0E1, AXL, B3GNT9, BACH1, BATF3, BCOR, BDH2, BEND6, BGN, BHLHE41, BMF, BMP1, BMP2K, BMP8A, BNC2, BOC, BRPF3, BRWD3, BTBD8, BTK, BTN3A1, C14orf119, C16orf89, C1QA, C1QC, C1QTNF1, C1QTNF3, C1QTNF7, C1R, C1RL, C1S, C1orf56, C2CD5, C3, C6orf89, CACFD1, CADM3, CALCOCO1, CALCRL, CALD1, CALU, CAPN2, CAPZB, CASC3, CAV1, CAV2, CAVIN1, CAVIN3, CBFA2T2, CBX7, CCDC121, CCDC159, CCDC69, CCDC80, CCIN, CCL14, CCN2, CCN4, CCN5, CCNI, CCPG1, CCR1, CCT2, CD2, CD248, CD302, CD33, CD3D, CD46, CD53, CD59, CD63, CDC42EP3, CDC42EP5, CDH11, CDK19, CDK4, CDKN2AIP, CENPW, CEP192, CEP57, CFB, CGNL1, CHD8, CHST15, CIP2A, CKAP4, CLCF1, CLEC2B, CLIC1, CLIC4, CNN1, CNOT1, CNRIP1, COL10A1, COL12A1, COL14A1, COL15A1, COL16A1, COL18A1, COL1A2, COL3A1, COL4A1, COL4A2, COL5A1, COL5A2, COL5A3, COL6A1, COL6A2, COL6A3, COL8A1, COL8A2, COPB1, COPZ2, COX7A1, CPEB3, CPEB4, CPED1, CPPED1, CPXM1, CRAT, CREBBP, CREBL2, CRISPLD2, CRTAP, CRY2, CRYAB, CSDC2, CSF2RB, CSGALNACT2, CSPG4, CTCF, CTDSPL2, CTHRC1, CTSA, CTSF, CTSK, CTSO, CXCL12, CXCL13, CYB5R1, CYBB, CYBRD1, CYLD, CYRIB, CYSLTR1, CYTH3, CYTH4, DAB2, DACT3, DAP, DAZAP2, DBNDD2, DCAF16, DCAF7, DCHS1, DCN, DCP1A, DCXR, DDX46, DENND4C, DENND5A, DENND5B, DHTKD1, DHX15, DHX9, DIPK1A, DIPK2B, DIXDC1, DLG2, DNAJB5, DNAJB9, DNAJC27, DNAJC4, DPEP2, DPP8, DPT, DPY19L1, DPY19L3, DPYD, DPYSL2, DSEL, DSTN, DYSF, EAPP, ECM2, ECRG4, ECSCR, EDNRA, EDNRB, EEF1A1, EFCAB14, EFEMP1, EFEMP2, EFTUD2, EGFLAM, EHD2, EIF2S1, EIF3L, EIF4A1, EIF4B, EIF4ENIF1, ELF2, ELK3, EMC1, EMCN, EMILIN1, EMP3, ENG, ENTPD1, ENTPD7, EP300, EPAS1, EPB41L3, EPC2, ERAL1, ESCO2, ETHE1, ETS1, ETV1, EVI2B, EZH1, F8, FAM219B, FANK1, FAP, FAXDC2, FBL, FBLN5, FBN1, FBXL19, FBXL7, FBXO10, FBXO17, FBXO21, FBXW11, FCGR3A, FCMR, FERMT2, FEZ2, FGD5, FGF14, FGF7, FGL2, FHL2, FHL3, FIBIN, FICD, FKBP7, FLNC, FLRT2, FMNL3, FMO2, FMO4, FMO5, FMOD, FN1, FNDC3A, FREM1, FSTL1, FXYD5, FYCO1, GALNT5, GAS6, GBA2, GCNT4, GCOM1, GEM, GFOD2, GFPT2, GIMAP1, GIMAP2, GIMAP4, GIMAP6, GIMAP7, GIMAP8, GIT2, GJA1, GLI3, GLIPR1, GMCL1, GNAI2, GNG12, GNG2, GNS, GOLM2, GPATCH8, GPBAR1, GPIHBP1, GPR65, GPR85, GPRASP1, GPRASP2, GPRIN3, GPX8, GRAP, GREM1, GRIA3, GSDME, GSN, GTF2IRD2, GUCY1A1, GYPC, H2AZ1, H6PD, HAS2, HBP1, HCFC2, HECTD1, HEG1, HERC6, HGF, HGSNAT, HLA-DPA1, HLA-DPB1, HLA-DQB2, HLA-DRA, HLA-DRB1, HLA-DRB5, HLA-E, HLF, HNMT, HNRNPA1, HNRNPA1L2, HOPX, HRH1, HSD11B1, HSPA12B, HSPB7, HSPB8, HTRA1, HTRA3, HVCN1, IBTK, ICE2, IDS, IFI30, IFITM2, IFT140, IGFBP4, IGSF6, IKBIP, IKZF1, IL16, IL2RA, IL3RA, IL4R, ILK, INHBA, INMT, INPP5A, IRAG1, IREB2, ISCU, ISLR, ISM1, ITFG1, ITFG2, ITGA1, ITGA11, ITGB5, ITGB6, ITM2B, JAK1, JAM2, JAM3, KANK2, KANSL1, KATNAL1, KBTBD7, KCND3, KCTD11, KCTD21, KDM3B, KHDRBS1, KIAA1191, KIF18B, KLF15, KLHDC1, KLHL23, KPNA5, LAIR1, LAMA4, LAMB2, LAMC1, LAMP1, LAPTM5, LATS1, LATS2, LAYN, LCA5, LGALS1, LGI2, LILRB2, LIMS1, LIPA, LIX1L, LMCD1, LMF1, LMNB1, LMOD1, LOX, LPAR5, LPP, LRCH1, LRCH2, LRCH3, LRP1, LRP10, LRRC15, LRRC23, LRRC32, LRRC59, LRRC8C, LUC7L2, LUM, LXN, LY96, LYL1, LYRM9, LYVE1, LYZ, MAF, MAGED4, MAGI1, MAGI2, MAMDC2, MAML3, MAP3K7CL, MAP4K4, MAPK6, MARCHF2, MARVELD1, MBTD1, MCF2L, MCM10, MCM4, MECOM, MED12, MEDAG, MEIS3, MEOX2, MFAP5, MICAL2, MITF, MKI67, MLH3, MMD, MMP14, MMP16, MMP2, MMP28, MMRN1, MNDA, MPP1, MR1, MRAS, MRC2, MRGPRF, MS4A4A, MS4A6A, MSC, MSL2, MSN, MSR1, MSRB3, MTA1, MTERF2, MTNAP1, MTREX, MTURN, MXRA7, MXRA8, MYADM, MYCBP2, MYCT1, MYH9, MYL9, MYLIP, MYLK, MYOF, NAALADL1, NACC1, NALCN, NAP1L3, NATD1, NAV1, NAV3, NBL1, NBR1, NCAPD2, NCF4, NCOA1, NCOR2, NEDD1, NEK4, NES, NEU3, NFRKB, NFX1, NGRN, NICN1, NISCH, NKIRAS2, NLRC4, NNMT, NOP53, NOX4, NPAT, NPC2, NPR1, NPTN, NR2C2, NRIP2, NRXN2, NTM, NUMA1, NUP54, NUP98, OGN, OLFML1, OLFML2B, OPCML, OPTN, OSBPL5, OSMR, OXR1, P2RX1, P2RY2, P3H3, P4HA3, PALLD, PALM2AKAP2, PAN2, PANX1, PBRM1, PBXIP1, PCDHGC3, PCOLCE, PDE2A, PDE4A, PDE7B, PDGFD, PDGFRA, PDGFRB, PDIK1L, PDK1, PDLIM5, PDLIM7, PDPN, PDS5B, PECAM1, PEX19, PEX2, PGAM1, PGAP1, PGF, PGM5, PHC3, PHF2, PHF3, PHF5A, PIGH, PIK3R6, PIKFYVE, PIMREG, PINK1, PJA2, PKD2, PKIG, PLA2G12A, PLA2G4C, PLAC9, PLCXD3, PLD1, PLEKHM1, PLEKHM3, PLN, PLOD1, PLPP4, PLS3, PLSCR4, PLXDC2, PLXND1, PMEPA1, PMP22, PODN, PODNL1, POGLUT2, POGZ, POLD4, POLDIP3, POPDC2, POU2F2, PPFIBP1, PPM1D, PPM1M, PRDM10, PRDM2, PRELP, PRICKLE1, PRICKLE2, PRIM2, PRKAR1A, PRKCB, PRKG1, PRNP, PROCR, PROS1, PRPF38A, PRRG2, PRRX2, PRSS23, PRUNE2, PSIP1, PSMB10, PTAFR, PTAR1, PTGER3, PTGFRN, PTH1R, PTK7, PUM2, PYGO2, QKI, QRICH1, RAB11FIP5, RAB27A, RAB31, RAB32, RAB37, RAB3IL1, RABGAP1, RAET1G, RAI2, RALB, RALGAPA1, RAP1B, RARRES2, RASGRF2, RASGRP2, RASIP1, RASSF8, RBM27, RBM4B, RBMS2, RBMX, RCAN2, RECK, REV3L, RGS4, RIPOR2, RLF, RNASE4, RNASEL, RNF11, RNF138, RNF169, RNF180, RNF20, RNF38, RPAIN, RPL5, RPRD1A, RPRD2, RRAGC, RRAS, RRM2B, RSBN1, RSF1, RSL24D1, RTL3, S100A11, S1PR3, SAMD14, SCAPER, SDC2, SEC16B, SEC23A, SEC62, SECISBP2, SECISBP2L, SELENOI, SELP, SEMA3C, SEMA6B, SEPHS1, SEPTIN7, SERINC1, SERINC3, SERPINA1, SERPINF1, SERPING1, SERPINH1, SF3A1, SFRP2, SGCA, SGCD, SGTB, SH3BGRL2, SH3RF3, SHE, SHISAL1, SHLD2, SHPRH, SIDT2, SIGLEC1, SIGLEC10, SIGLEC7, SIN3A, SIRPA, SIRPB1, SIRT1, SKIC3, SLAMF8, SLC16A3, SLC16A4, SLC1A7, SLC22A17, SLC24A3, SLC29A4, SLC2A3, SLC35A5, SLC41A3, SLC66A3, SLC7A7, SLCO2B1, SLCO4A1, SLX4IP, SMAD7, SMARCAD1, SMARCC1, SMC2, SMCHD1, SMPD1, SMTN, SNAI1, SNAI2, SNED1, SNRNP200, SNRPN, SNX11, SNX33, SNX6, SOCS5, SORBS1, SORCS2, SOX18, SP100, SPAG5, SPARC, SPARCL1, SPART, SPHK1, SPON1, SPRYD3, ST6GALNAC6, STAG1, STAT5A, STAT5B, STK17B, STX11, STX12, STX2, STX7, SULF1, SULF2, SYNE1, SYNGR1, SYNPO, SYNRG, TACC1, TADA2A, TAF1, TAF11, TAGLN, TASL, TBC1D5, TBX21, TCEAL3, TCEAL4, TCEAL7, TES, TFEC, TGFB1, TGFB1I1, TGFB3, TGFBI, TGFBR2, TGFBR3, TGOLN2, THAP9, THBS1, THBS2, THY1, TIGD6, TIMP1, TIMP2, TIMP3, TLN1, TLR8, TM2D2, TMBIM4, TMEM119, TMEM127, TMEM200B, TMEM204, TMEM248, TMEM255B, TMEM273, TMEM9B, TNFAIP6, TNFRSF1B, TNFSF13, TNKS, TNS2, TNXB, TOP2B, TOR1AIP1, TPBG, TPM1, TPM2, TPP1, TPRG1L, TRANK1, TREM2, TRIM22, TRMT5, TRPV2, TSC1, TSHZ3, TSPAN2, TSPAN7, TSTD2, TTC21B, TTC23, TTC39C, TUBGCP3, TUBGCP4, TWIST2, TXNDC16, TXNIP, UBA2, UBE2QL1, UBE3A, UBL3, UBR1, UBTD2, UBXN7, UEVLD, USP30, USP37, UTP14C, UTRN, VASH1, VCAM1, VCL, VEZF1, VIPR1, VMAC, VPS13B, VPS13D, VSIG4, VWA5A, WAC, WBP1, WDHD1, WDR48, WNT2, WRN, XPC, YIPF5, YPEL5, YWHAH, YY1, ZBTB26, ZBTB39, ZBTB4, ZBTB44, ZBTB47, ZBTB5, ZCCHC24, ZDHHC15, ZEB1, ZEB2, ZER1, ZFAND3, ZFP14, ZFP2, ZFP62, ZFYVE1, ZFYVE28, ZKSCAN8, ZNF232, ZNF24, ZNF253, ZNF33A, ZNF385D, ZNF397, ZNF415, ZNF423, ZNF428, ZNF445, ZNF446, ZNF469, ZNF493, ZNF507, ZNF510, ZNF517, ZNF540, ZNF551, ZNF554, ZNF566, ZNF606, ZNF619, ZNF620, ZNF644, ZNF652, ZNF664, ZNF669, ZNF671, ZNF740, ZNF766, ZNF791, ZNF84, ZNF862, ZNFX1, ZXDC, ZZZ3
